Source: Rummagene, which extracts columns of genes from supplementary tables. Genes are given as human symbols even where the study used another organism, and not in the table's order.

Genes (49): KIR3DL3, CD163, HLA-DPA1, CD1C, MS4A4A, CSF1R, ITGAX, TBX21, HLA-DRA, IL10, KIR2DL1, KIR3DL2, KIR2DL3, STAT5A, ITGAM, STAT1, IL12A, CCL2, CD86, PTGS2, STAT4, CD8B, GATA3, CD8A, CD2, CD79A, IL13, CEACAM8, STAT6, IL12B, CD3E, HLA-DQB1, KIR2DL4, VSIG4, HLA-DPB1, CD3D, FOXP3, NRP1, STAT5B, KIR3DL1, NOS2, CD68, CCR8, IRF5, TGFB1, CCR7, KIR2DS4, IFNG, CD19
Column: 12859_2023_5165_MOESM6_ESM.xls-all-Unnamed_1
Caption: types. For example, XRCC4 expression had a strong association with STAT1 in Th1 cells, CD8**6**  Additional file 6. Association between XRCC4 expression and marker genes of immune cells

Genes (39): HLA-DPB1, IL12A, CD8B, STAT5A, CD8A, FOXP3, OCA2, IL10, KIR3DL2, KIR2DL1, HLA-DQB1, CD3E, IRF5, KIR2DS4, MS4A4A, KIR2DL4, CCL2, CD163, STAT5B, STAT4, HLA-DRA, CD3D, GATA3, KIR3DL3, CD2, CD86, IL13, CD68, CD19, CCR8, KIR2DL3, HLA-DPA1, STAT1, CCR7, CD79A, IL12B, STAT6, KIR3DL1, VSIG4
Column: 12859_2023_Article_5165.nxml--Gene_markers
Caption: human pan-cancer. We found that XRCC4 expression was strongly associated with marker genes of Th**1**  Correlation between XRCC4 and relate genes and markers of immune cells analyzed by TIMERPCD8ACD8BCD3DCD3ECD2CD19CD79ACD86CD115 (CSF1R)CCL2CD68IL10INOS (NOS2)IRF5COX2(PTGS2)CD163VSIG4MS4A4ACD66b (CEACAM8)CD11b (ITGAM)CCR7KIR2DL1KIR2DL3KIR2DL4KIR3DL1KIR3DL2KIR3DL3KIR2DS4HLA-DPB1HLA-DQB1HLA-DRAHLA-DPA1BDCA-1(CD1C)BDCA-4(NRP1)CD11c (ITGAX)T-bet (TBX21)STAT4STAT1IFN-γ (IFNG)IL12AIL12BGATA3STAT6STAT5AIL13FOXP3CCR8STAT5BTGFβ (TGFB1)

Paper: PMC9921312
